Paper: PMC10268302
Gene lists read by software from the paper's tables and supplementary files (Rummagene). Names were converted to human gene symbols, whatever the organism studied; row order is not kept.

Column: pnas.2222041120.sapp.pdf-54-name
Caption: Appendix 01 (PDF)  Click here for additional data file
Genes (10): ATP5PF, F10, F11, F12, F2, F3, F5, F7, F8, F9
